Paper: PMC3872322
Gene lists read by software from the paper's tables and supplementary files (Rummagene). Names were converted to human gene symbols, whatever the organism studied; row order is not kept.

Column: fimmu-04-00468.nxml--RNA_sensor
Caption: PRRs that have been isolated and the similarities of the PAMPs they recognize (Table **1**)  Cytosolic RNA sensors and their ligandsRIG-IMDA5LGP2DDX3DHX9DDX1, DDX21, and DHX36DHX33DDX60PKRIFIT1 and IFIT5NOD2NLRP3LRRFIP1
Genes (11): DHX58 NOD2 DDX3X LRRFIP1 DHX33 NLRP3 RIGI DHX9 IFIH1 EIF2AK2 DDX60
